Paper: PMC4198621
Source: Rummagene, which extracts columns of genes from supplementary tables. Genes are given as human symbols even where the study used another organism, and not in the table's order.

Column: 13567_2014_96_MOESM1_ESM.xls-Sheet0-Unnamed_1
Genes (1317): ABCD3, ABR, ACAP1, ACP5, ACSF3, ACTR6, ADAM9, ADGRE1, ADGRF1, ADGRL2, ADNP, ADO, ADPRS, ADSS2, AEBP2, AFF1, AFF2, AFG1L, AFG2A, AFTPH, AGER, AKAP11, AKIRIN1, ALDH1L2, ALDH9A1, ALG1, ALG6, ALMS1, ALOX15, ALOX5, ALOX5AP, ALPK3, AMELX, AMFR, AMN1, AMT, ANK1, ANKRD12, ANKRD33B, AP1G1, AP1S1, APBB3, API5, APPBP2, AQP9, ARAP2, ARFGEF1, ARG1, ARG2, ARHGAP12, ARHGAP5, ARHGEF2, ARID2, ARID5A, ARL4C, ARMCX3, ARNT2, ARPP19, ARRB2, ARRDC2, ARSL, ART3, ARV1, ASCC3, ASXL2, ATAD1, ATAD2B, ATF2, ATG2B, ATL2, ATMIN, ATOSA, ATP13A3, ATP1A1, ATP2A2, ATP5F1A, ATP6V0A2, ATP6V1H, ATR, ATXN7L3B, AURKA, AXIN2, AZI2, B3GALT2, BAG5, BAHD1, BASP1, BATF, BAZ1A, BCL10, BCL2A1, BCL2L12, BCL3, BCLAF3, BDKRB2, BECN1, BET1L, BFSP1, BGN, BID, BIRC3, BIVM, BLOC1S4, BLOC1S5, BLTP3B, BLZF1, BNIP1, BNIP3L, BPIFB1, BRAP, BRCC3, BRD7, BTG1, BTG2, BTG3, BYSL, BZW1, C12orf75, C18orf21, C18orf32, C1GALT1, C1QBP, C1orf162, C5AR2, CA5B, CACNA1A, CACYBP, CALCRL, CALML4, CAMK2D, CAMKMT, CAMLG, CAND1, CAPN7, CAPNS1, CAPRIN1, CAPZA1, CARD10, CASC3, CASD1, CASP4, CASP6, CASP8AP2, CBLC, CCDC32, CCDC66, CCDC82, CCDC88A, CCDC92, CCL2, CCNL1, CCNYL1, CCR1, CCT2, CCT8, CD180, CD248, CD2AP, CD302, CD33, CD47, CD6, CD68, CD72, CD83, CD84, CD99, CDC26, CDC37L1, CDC40, CDC42SE1, CDC45, CDC5L, CDC73, CDCA3, CDK11A, CDK12, CDK17, CDK18, CDO1, CDR2, CEBPD, CEMIP2, CENATAC, CEP112, CEP120, CEP192, CEP295, CEP350, CEP70, CEP78, CFAP119, CFAP418, CFAP97, CGA, CGREF1, CH25H, CHAMP1, CHD1, CHD8, CHLSN, CHORDC1, CHRNB1, CIAO1, CIRSR, CISD1, CITED2, CKAP2, CLASP2, CLCC1, CLCN3, CLDN4, CLEC4E, CLHC1, CLPX, CMC2, CNBP, CNKSR2, CNOT9, CNPPD1, COA1, COBLL1, COG3, COG6, COG8, COIL, COL11A1, COL16A1, COL1A1, COL26A1, COL4A3, COL6A2, COMMD4, COMMD8, COMMD9, COPB1, COPS6, COQ7, COX17, CPEB2, CPSF2, CPSF6, CREB1, CREM, CRIM1, CRISPLD2, CRLS1, CRNKL1, CRYBG2, CSF3R, CSGALNACT2, CSNK1G3, CSPP1, CSTF2, CTCF, CTDSPL, CTNNB1, CTU2, CUL1, CUL4B, CWF19L1, CXCL10, CXCL16, CXCL3, CXCL8, CXCR2, CXCR4, CYB5D2, CYP26A1, CYP51A1, CYSTM1, DAB2, DAD1, DAPP1, DBF4, DBNDD2, DBP, DBT, DCAF12, DCAF6, DCP1B, DDRGK1, DDX1, DDX21, DDX3X, DDX5, DDX50, DEDD, DEDD2, DEF8, DEK, DENND1C, DENND5A, DENR, DGAT2, DGCR8, DHX34, DHX9, DIP2C, DIS3L, DIXDC1, DLAT, DLC1, DMTN, DNAAF5, DNAJA1, DNAJC1, DNAJC27, DNLZ, DOCK10, DOCK11, DPEP1, DPH3, DPH5, DPM2, DR1, DRC11, DTWD2, DUSP1, DUSP10, DUSP11, DUSP16, DYNC1I2, DYNLRB1, DYRK1B, DYRK2, EBI3, ECHDC2, ECT2, EDC4, EDEM3, EEF1A1, EGLN1, EHD1, EID1, EIF2AK3, EIF2S2, EIF3J, EIF4ENIF1, EIF5, EIF6, ELAC1, ELF2, ELMOD3, ELN, ELP1, ENAH, ENOPH1, ENPP2, ENPP5, EPC2, EPDR1, EPS8, ERBIN, ERCC4, ERGIC2, ERO1A, ERRFI1, ESF1, ETF1, EWSR1, EXOC6, EXOSC1, EXOSC8, FABP2, FAM114A2, FAM161A, FAM168B, FAM171B, FAM177A1, FANCL, FANCM, FAR1, FASTK, FASTKD5, FBP1, FBRS, FBXL3, FBXO22, FBXO6, FBXW5, FCER1A, FCF1, FGFR1OP2, FGGY, FGL2, FGR, FICD, FKBP11, FLYWCH2, FMNL2, FMNL3, FNBP1L, FNDC3A, FOSL1, FOXA2, FOXK2, FOXN3, FOXO1, FPGT, FUCA1, FURIN, FXR1, FXYD6, FXYD7, FYCO1, G2E3, GALNT11, GATA2, GATD1, GCAT, GDF7, GEM, GEMIN2, GFI1B, GFM1, GHR, GIGYF2, GIMAP6, GIT2, GJA1, GLRX3, GLT8D2, GMFG, GMIP, GNAI3, GNB1L, GNB5, GNG2, GNG7, GNPDA2, GNPTAB, GNS, GOLGA4, GORAB, GPAM, GPANK1, GPATCH8, GPBP1, GPBP1L1, GPD1, GPHN, GPR155, GPR65, GPS2, GPX3, GRINA, GRK2, GRK6, GRSF1, GRWD1, GSE1, GSKIP, GSPT2, GTF2B, GTF2E1, GTF2F2, GTF2H2, GTF2I, GUCY1B1, GUF1, GYPC, H1-2, HABP4, HADHA, HAPSTR1, HAT1, HAUS8, HCFC1R1, HCK, HDAC7, HDDC2, HEATR5B, HEBP1, HEBP2, HECA, HEXIM1, HEXIM2, HIBCH, HINT3, HLA-A, HMGB3, HMMR, HNRNPK, HNRNPLL, HPGD, HSDL2, HSP90AA1, HSP90AB1, HSPH1, HTATSF1, HYAL1, HYAL2, HYOU1, HYPK, IARS1, ICAM1, ICOSLG, IER3, IER5, IFNAR2, IFNG, IFRD1, IFT25, IGF1R, IGF2BP3, IL12B, IL17A, IL1R1, IL1RN, IL7, ILKAP, IMPA1, ING2, INKA1, INPP5F, INSIG1, INSIG2, INTS13, INTS6, INTS8, INVS, IP6K1, IP6K3, IPMK, IPO11, IPO7, IPO8, IQGAP3, ISOC1, ITCH, ITGA5, ITGAV, ITGB3BP, ITIH3, ITPKA, ITSN1, JAG1, JAML, JUNB, JUP, KAT2B, KCNJ2, KDM5C, KDM6B, KHDRBS1, KIAA0586, KIF12, KIF13A, KIF5B, KIFAP3, KIT, KLF11, KLF6, KLHDC4, KLHDC8B, KLHL11, KLHL18, KLHL27, KMT2E, KPNA3, KRAS, KRR1, KTN1, KYAT3, LAMA4, LAPTM4A, LDAF1, LDB1, LGALSL, LGR4, LIMD2, LINS1, LIX1L, LMNA, LMNB2, LNPK, LNX2, LPL, LRBA, LRCH1, LRIG1, LRPPRC, LRRC1, LRRC36, LRRC57, LSP1, LST1, LTN1, LYST, MACIR, MADCAM1, MAFK, MAGI3, MAGIX, MAK16, MAL2, MANBA, MAP2K2, MAP2K3, MAP2K4, MAPK12, MAPK1IP1L, MAPK6, MARCHF6, MARCHF9, MARCKS, MARK1, MARS2, MAT2A, MBD6, MBLAC2, MBOAT2, MBOAT7, MC1R, MCM2, MCM3AP, MCTP2, MDFIC, MDM2, MED1, MED13, MED23, MED27, MED28, MEMO1, MEN1, MET, METTL18, MFAP1, MGAT2, MGRN1, MIA3, MINDY1, MKNK1, MLLT11, MLXIPL, MMP14, MMUT, MNAT1, MOG, MON2, MORF4L2, MRM3, MRNIP, MRPL1, MRPL14, MRPL3, MRPL30, MRPS18B, MSC, MSH2, MTARC1, MTERF3, MTG1, MTHFD2, MTMR6, MTMR9, MTO1, MTOR, MTUS1, MVD, MYBPHL, MYD88, MYO1E, NAA10, NAA30, NADK2, NAMPT, NAP1L1, NATD1, NAXD, NCBP3, NCF1, NCK1, NDST2, NDUFA12, NDUFA3, NDUFA7, NEDD1, NEDD4, NEDD8, NEIL2, NEMF, NES, NEU3, NFATC1, NFE2, NFE2L1, NFKBIA, NFKBIB, NFYA, NGDN, NHEJ1, NHLRC2, NIBAN2, NIT1, NLRP5, NME1, NME6, NME7, NNT, NOAZFP, NOP9, NOS2, NPEPPS, NPHP4, NR2F6, NR3C1, NR4A1, NR4A2, NR5A1, NRBF2, NRROS, NT5DC1, NUB1, NUDCD1, NUDT11, NUDT15, NUDT9, NUFIP1, NUP155, NUP43, NUP58, NUP85, NUPR1, OAT, OCLN, OGT, OLA1, OLR1, OPTN, ORC4, OTUD4, OTUD6B, OXLD1, P2RX7, P2RY1, PAICS, PAK1IP1, PAK6, PALB2, PALM2AKAP2, PALS1, PAN3, PANK3, PAPOLA, PAPOLG, PARL, PARP11, PAX8, PAXBP1, PCBD1, PCGF6, PCM1, PCMTD1, PCP4L1, PDCD1, PDCL, PDE4D, PDIA4, PDK3, PDS5A, PEF1, PELI1, PELO, PEX1, PEX2, PEX5, PEX7, PGD, PGGT1B, PHACTR4, PHAX, PHETA2, PIAS1, PIAS3, PIGH, PIK3CA, PIK3R1, PIM1, PLAC9, PLAGL1, PLBD1, PLCL1, PLD3, PLEKHA2, PLEKHA4, PLEKHF2, PLEKHO2, PNISR, PNKD, PNN, PNRC1, POC5, POGK, POGZ, POLB, POLD4, POLK, POLR1B, POLR1E, POLR1F, POLR2E, POLR2L, POLR3E, POMT1, PON2, POP4, PPARD, PPIL4, PPM1A, PPM1B, PPM1K, PPME1, PPP1CC, PPP1R15B, PPP1R18, PRDM1, PRDX5, PRELID3B, PRF1, PRKCD, PRKDC, PRKRA, PRNP, PRP4K, PRPF18, PRPF40B, PRSS8, PSEN1, PSMB2, PSMC6, PSME4, PSMF1, PSMG1, PSPC1, PSTPIP2, PTAFR, PTBP1, PTCD3, PTGDS, PTGER4, PTGR2, PTGS2, PTK2, PTMA, PTPN1, PTPN11, PTPN12, PTPN2, PTPN21, PTPRC, PUM3, PWP1, PWWP2A, PXDN, PYROXD1, QRICH1, QSOX2, RAB18, RAB26, RAB35, RAB3GAP1, RAB3IP, RAB8A, RAB9A, RABEP1, RABGGTA, RAD17, RAD23B, RALBP1, RALGAPB, RALGDS, RANBP2, RAP1A, RAP2B, RARA, RASA1, RASA2, RASGEF1B, RASSF2, RBBP7, RBM15B, RBM18, RBM43, RBM47, RBM5, RBM7, RBPJ, RCAN1, RCE1, RCL1, RCOR3, RDH14, RDX, RELCH, REV3L, REX1BD, RFK, RFX5, RGMB, RGS10, RGS14, RGS2, RHEB, RHOC, RIC1, RIF1, RILPL2, RIOK2, RIOK3, RIPK2, RNASE6, RND3, RNF123, RNF13, RNF146, RNF149, RNF166, RNF168, RNF187, RNF19A, RNF19B, RNF2, RNF43, RNPC3, RPF2, RPL32, RPL4, RPL6, RPL7L1, RPRD1B, RPS15A, RPS6KA3, RRAGD, RRAS2, RRN3, RSAD1, RSBN1, RSL24D1, RSPRY1, RSRC2, RTN2, RUSC1, RUSF1, RWDD4, RYBP, S100A9, SACM1L, SAFB2, SAMSN1, SARAF, SATL1, SCAF11, SCIN, SCLT1, SCP2, SCYL2, SCYL3, SDAD1, SDC4, SDF2, SDS, SDSL, SEC14L1, SEC22B, SEC24B, SEC31B, SEC61B, SEC62, SEC63, SEL1L3, SEMA4A, SEPTIN11, SEPTIN7, SERINC1, SERPINB1, SERPINC1, SERPIND1, SERPINI1, SESN2, SETD2, SETD5, SETD7, SF3B1, SFT2D2, SFTPC, SFXN5, SGCE, SGK1, SH2D1A, SH3YL1, SHF, SHLD1, SIGLEC1, SIN3A, SIRT1, SIRT6, SKIL, SLAMF7, SLC11A2, SLC12A4, SLC16A11, SLC16A3, SLC20A1, SLC25A12, SLC25A19, SLC25A33, SLC27A2, SLC30A2, SLC30A5, SLC31A1, SLC35F5, SLC38A10, SLC38A2, SLC39A4, SLC39A6, SLC44A4, SLC4A11, SLC4A2, SLC4A8, SLC68A1, SLC71A2, SLC7A5, SLC7A6OS, SLC8A1, SLC9A6, SMAP2, SMARCA1, SMARCA4, SMARCC1, SMC3, SMC4, SMG1, SMIM5, SMPD3, SMTNL1, SNAI1, SNAP23, SNAPC1, SNCAIP, SNN, SNRNP27, SNRPD3, SNTA1, SNX10, SNX11, SNX2, SNX4, SNX5, SOCS4, SOD2, SORBS3, SPDL1, SPEF1, SPEN, SPINDOC, SPIRE1, SPON1, SPRED1, SPRY4, SPTY2D1, SQSTM1, SREK1, SRI, SRPK2, SRPX, SS18, SSB, STAM2, STARD4, STAT4, STAT5A, STIM1, STIM2, STK26, STK40, STRBP, STT3B, STX12, SUCO, SUGP2, SUZ12, SYAP1, SYS1, SYT3, TAB2, TACC1, TADA2B, TAF11, TAF5, TAGLN, TAMALIN, TANGO2, TANK, TARBP1, TARBP2, TASOR, TAX1BP1, TBC1D15, TBC1D20, TBC1D23, TBC1D24, TBC1D2B, TBC1D31, TBC1D9, TBC1D9B, TBCC, TBXAS1, TCAF1, TCF12, TCF7L1, TENM2, TENT4A, TESK1, TET2, TEX10, TEX2, TFB2M, TFCP2, TFF2, TFRC, TGFB2, THAP3, THAP9, THOC1, THOC3, TIAL1, TIFA, TIMELESS, TINAG, TLK1, TLNRD1, TLR2, TM4SF1, TM9SF2, TMEM141, TMEM14A, TMEM161A, TMEM181, TMEM184C, TMEM243, TMEM38B, TMEM39A, TMEM68, TMEM70, TMX1, TMX3, TNIP1, TNMD, TOB1, TONSL, TOP3A, TOR1A, TOR3A, TP53RK, TPD52L2, TPK1, TPO, TPST1, TRAF3, TRAF6, TRAF7, TRAPPC6B, TREM1, TRIM10, TRIM35, TRIM41, TRIP12, TRPC5, TRUB2, TSFM, TSHZ1, TSPAN13, TSPAN2, TSPAN4, TSPYL2, TSR2, TTC13, TTC14, TTC27, TTC32, TUBB2B, TUFT1, TUT1, TVP23B, TWF2, TXK, TXNDC9, TXNL1, U2SURP, UAP1, UAP1L1, UBAC2, UBAP1, UBD, UBE2J1, UBE2V2, UBE2W, UBL3, UBL7, UBLCP1, UBN1, UBQLN2, UBR3, UBR5, UCHL5, UCK1, UCP2, UFM1, UFSP2, UIMC1, ULK3, UPB1, UPP1, USHBP1, USP12, USP15, USP16, USP28, USP3, USP34, USP38, USP47, UTP11, UTP14A, UTP15, VARS1, VASP, VCL, VEGFA, VEZT, VIRMA, VNN2, VPS13C, VPS13D, VPS28, VPS36, VPS39, VRK3, VSIG10, VWA1, WAPL, WASHC4, WBP11, WBP4, WDR26, WDR44, WDR47, WDR54, WDR75, WDR76, WDR81, WNK1, WRAP53, WSB1, WTAP, WWC2, WWOX, WWP1, XKR8, XPO7, XRCC4, XXYLT1, YAF2, YBX1, YEATS2, YIPF1, YRDC, YTHDC2, ZAP70, ZBTB10, ZBTB18, ZBTB38, ZBTB7C, ZC2HC1A, ZC3H10, ZC3H11A, ZC3H13, ZDHHC23, ZFAND2B, ZFAND3, ZFP2, ZFP36, ZFYVE1, ZKSCAN5, ZMIZ2, ZMYM4, ZMYM5, ZNF106, ZNF142, ZNF146, ZNF148, ZNF175, ZNF180, ZNF181, ZNF197, ZNF23, ZNF263, ZNF318, ZNF331, ZNF354A, ZNF41, ZNF414, ZNF444, ZNF567, ZNF569, ZNF572, ZNF605, ZNF608, ZNF691, ZNF827, ZNRF1, ZRANB3, ZSCAN26, ZZZ3

Column: 13567_2014_96_MOESM4_ESM.xls-Sheet0-Unnamed_1
Genes (346): ACO1, ACVR1, ADD1, ADNP, ADRB2, AGPAT1, AHCY, AHCYL2, ALDH3A1, ALMS1, ANXA3, AP1AR, APOBR, APPBP2, ARHGAP5, ARHGEF1, ARL3, ARSK, ASH2L, ATF1, ATF6B, ATG2A, ATG4A, ATIC, ATP1A1, ATP2A2, AUTS2, BABAM1, BATF, BAX, BAZ1B, BCDIN3D, BEX3, BID, BLZF1, BPIFC, BTBD7, BTG1, CASP8AP2, CCDC137, CCL3, CCNYL1, CCR7, CD5, CD53, CDC37L1, CDC42EP3, CDK10, CDK12, CDK13, CDK5RAP1, CDR2, CELF1, CEMIP2, CHD9, CHMP2A, CLPTM1L, CLYBL, CMTM3, CMTM7, CNOT1, CNR1, COBLL1, COG8, COLGALT2, COLQ, CRIM1, CSE1L, CSF2RA, CSTF2, CTDP1, CUL7, CXADR, CXCR5, CYB5B, CYFIP1, CYP2C18, DCXR, DDX6, DENR, DGKA, DHDDS, DHX8, DIP2C, DNMBP, DPH3, DST, DUSP1, DUSP23, DUSP7, EDC4, EIF2S2, ENPP5, EPC1, EPHX1, ERBIN, ERCC2, ERLIN2, ERRFI1, EXOC3L1, FAM193A, FANCL, FBRS, FECH, FES, FGD3, FHL3, FICD, FMNL3, FPGS, FST, FUBP1, GABARAPL1, GCFC2, GOLGB1, GORASP2, GPATCH11, GPR173, GRB7, GSTM3, GTF2B, HCK, HDHD3, HECTD4, HEG1, HEXIM1, HEXIM2, HLA-A, HNRNPL, HSPB1, HYOU1, IER5, IFNAR2, IFRD1, IGSF6, IL1R1, IL4R, INTS10, INTS6, IPO7, JARID2, JOSD1, KHNYN, KMT2E, KNOP1, LDAH, LDHB, LEF1, LIMD2, LMBR1, LRRC36, LRRC41, LSMEM2, LUC7L2, MAP1A, MAP2K2, MAP2K4, MAP2K5, MARCHF9, MAT1A, MBD6, MDM2, ME3, MED13, MEF2D, MEN1, MFHAS1, MICU1, MMAA, MNAT1, MOB3A, MOS, MPRIP, MSC, MST1, MTHFD2, MTMR3, MXI1, NAA30, NBEAL1, NDUFA11, NFAT5, NFYA, NOAZFP, NR3C1, NRBP2, NREP, NSD1, NSUN6, NTAQ1, NTRK2, NUB1, NUDCD1, NXPH2, OGDHL, OOEP, OPTN, OSBPL8, P3H2, PA2G4, PAPOLG, PARP11, PCSK6, PDIA4, PDIA5, PEBP1, PER3, PHC1, PHF11, PHF13, PIK3CA, PLEKHG1, PLEKHG2, PLEKHM2, PLK3, PLPPR2, PLXNC1, PMEPA1, PNRC1, POLA2, PPIP5K1, PPP1CC, PPP4R1, PRDX1, PRKD2, PRPF40B, PRRC2A, PSMB8, PTPRCAP, PXMP4, RAB34, RAB3A, RAB5B, RAPGEF2, RASA2, RASGEF1B, RASSF2, RBM5, RGMB, RHOBTB2, RND3, RPE, RPL15, RPP38, RPS12, RPS6KB1, RPUSD2, RRAS2, RSAD1, RSBN1, RSRC2, RWDD4, S100A11, S1PR1, SAMSN1, SART3, SCRN3, SDAD1, SDHC, SEC22B, SETD2, SETD5, SFSWAP, SGK1, SH3GLB1, SIN3B, SIRT1, SKIC3, SLAMF7, SLC25A3, SLC29A1, SLC38A1, SLC9A3, SMG7, SMPD4, SNAI1, SNAPC3, SNCA, SNN, SNX10, SNX11, SOS2, SPDEF, SPON1, SPSB2, SSH1, SSTR2, STAM2, STAT4, STIM1, SVOP, SYT9, TAB2, TBC1D24, TBC1D2B, TBC1D9, TBL1X, TESK1, TEX261, THEMIS2, TIA1, TIMELESS, TLNRD1, TMEM232, TMEM250, TMEM79, TMLHE, TNFRSF6B, TNFSF10, TNK2, TNRC6C, TOR3A, TPCN1, TRABD, TRIM11, TRIM32, TRIM41, TTYH3, TXNL1, UBAP2L, UBE2J1, UBN1, UNC93A, UQCRFS1, USP20, USP34, UTRN, VASP, VDAC2, VPS13D, VPS39, VTI1A, WDR6, WDR81, WNK1, WTAP, XAB2, XRN2, YWHAE, YY1, ZBTB33, ZDHHC5, ZFP36, ZMYM1, ZNF274, ZNF408
